Source: Rummagene, which extracts columns of genes from supplementary tables. Genes are given as human symbols even where the study used another organism, and not in the table's order.

Genes (254): MYT1L, NTN4, SLC1A3, PPP1R1B, STXBP3, CAPN2, PLCH2, C12orf75, STAG2, PHYHD1, RAB20, THOC6, APOL6, AKR1C1, PODN, CPZ, KCNG2, PF4V1, ZDHHC20, IFI35, CMPK2, CXCL6, IFITM2, PALLD, CXCL2, CD38, GBP2, ALG9, USP18, CA8, KCNN4, SMC6, CCL13, CHST2, ID1, KCNJ8, COXFA4L2, PDGFC, CDH2, DIRAS3, PLSCR1, BATF2, MTSS1, ANXA1, PAMR1, SP110, SLC15A3, LMO7, UNC93B1, ASPN, FGF1, DTX3L, MYLK, HELZ2, CCND1, DNAJB4, DYNLT3, IFIH1, FLT1, BLZF1, ATP1B1, SIGLEC15, CRLF1, C1QTNF1, XAF1, SORT1, SELENBP1, ENPP2, NAV2, C11orf96, ISG20, WNT5B, RGMA, GGT5, SECTM1, CCL2, IGFBP3, RASL10B, IFIT3, IRF7, GBP4, E2F7, CLEC3B, OAS1, SAMD11, PTPRR, RTP4, RIPOR3, VEGFC, RSAD2, PLEKHG3, NEXN, HSD11B1, BEST1, PAQR5, CXCL3, TPD52L1, DKK1, NGF, SMOC1, SHFL, PDK4, KCNMA1, TWF1, STAT2, BHLHE40, IGFBP4, C3, SERPINA3, CXCL1, CHST7, ISYNA1, AHNAK2, IFI27, HSPA2, SOD2, GAS1, MARCHF4, DACT2, CDH23, ASS1, IFITM1, THEMIS2, RNF213, MMP1, PARP10, UBE2L6, CXCL5, CYP26B1, RIGI, ARL4C, CCL5, LCA5, HES4, MAGI1, KIAA1549L, ITGBL1, LRG1, OLFM2, PLPP3, OSBPL10, TMEM200A, INMT, TRIM21, IDO1, ZP1, VWCE, CLDN14, ARPP21, TRIM23, ZDHHC2, CEBPD, CDKN1C, FGF5, CDKN2B, CA11, LACC1, TM6SF1, SAMHD1, IFI44L, COMMD8, FRMD5, AMPH, MPZ, IFITM3, LTBP2, ISG15, TNFSF10, TNFRSF10D, PDE4B, PCDH10, HERC6, OAS2, CLCN4, APOC1, COLEC11, AKAP5, ANKRD1, SEPTIN7, NES, EDN1, ADAMTS15, IGFBP5, PDCD10, ATOH8, VRK2, TMEM267, SERPINE1, NR1H3, FGFR4, DCSTAMP, MAMDC2, MAP3K7CL, TXNIP, EFNA1, CYP4X1, AKR1C3, OAS3, SPOCK2, PIERCE2, SERPIND1, NXT2, PTPRB, KRT34, CCR7, SOCS3, STK38L, SCOC, IFI44, PCDH7, SMTNL2, DEPP1, FRMD4A, PODXL, CIMAP1B, LAMA3, TLE2, LGALS9, MX1, EPSTI1, CSPG4, PISD, G0S2, TRIM25, AP3B2, CRHBP, SMURF2, LXN, GIPC2, TNFRSF1B, PDGFRL, NGFR, NEK7, CIBAR1, DHX58, PARP9, DDIT4, HERC5, ELANE, APOE, LARP7, IFIT1, CPT1A, KCNE4, OASL, COL5A3, CAMK1G, PLAT, GREM1, ST6GAL2, MYOZ2, STAT1, CFB, TGFB3
Column: pone.0234993.s001.csv--Row_names
Caption: change threshold, a total of 258 genes were shown to have significant differential expression (**S1 File**)  Table of all 256 DEGs and supporting data.(CSV)  Click here for additional data file

Genes (10): IRF7, CCL5, CXCL6, IFIT1, CDH2, FLT1, CXCL5, CXCL3, IFITM1, ANXA1
Column: pone.0234993.s002.xlsx-Sheet1-Unnamed_0
Caption: (XLSX)  Click here for additional data file

Paper: PMC7347220
